Paper: PMC9715646 (part 3 of 4)
Gene lists read by software from the paper's tables and supplementary files (Rummagene). Names were converted to human gene symbols, whatever the organism studied; row order is not kept.

Column: 41467_2022_35089_MOESM4_ESM.xlsx-E_K1-DMSOvsGSK-Unnamed_17
Caption: It has been previously demonstrated that small molecule inhibitors of MDM2 and PPM**1**  Supplementary Data 1
Genes (100): JMJD1C, PPIP5K2, DYNC2H1, SLF1, LMBRD2, CIP2A, FAR1, DOCK11, ANLN, DEPDC1, TWF1, NDC80, MIS18BP1, NEDD1, RANBP6, TAF9B, CDK1, ERCC6L, BRCA1, KIF18A, MAD2L1, SEPTIN7, RAD54B, CNTRL, RAD51AP1, ZNF100, SMC3, SPDL1, LCORL, KNTC1, PARPBP, ECT2, MNS1, HMMR, NAMPT, SENP7, SCG5, OTUD6B, POT1, ZNF644, ATAD5, FANCB, ATAD2, WDHD1, KIF20B, CENPC, GABPA, SKIL, ATR, ALMS1, LRRC40, DLGAP5, CEP55, HAS2, ARHGAP18, SASS6, CCDC15, SACS, CEP152, MBNL1, UBA6, CDK17, ZGRF1, SLC39A10, OBI1, CENPK, SPIN4, CCBE1, SMCHD1, AKAP11, CCNE2, SMC2, ADGRL4, ZNF430, DEK, SIGLEC15, KNL1, MATR3, SGO2, NUF2, STAG2, FAM76B, G2E3, MBNL3, RHOJ, KIF15, SMC5, ACSL4, POLK, GEN1, BRIP1, RESF1, TOPBP1, LARP7, CEP170, CCDC88A, PTPN22, ZNF507, SKIC3, EEA1

Column: 41467_2022_35089_MOESM4_ESM.xlsx-F_K1-DMSOvsNutlinGSK-Unnamed_9
Caption: It has been previously demonstrated that small molecule inhibitors of MDM2 and PPM**1**  Supplementary Data 1
Genes (781): FHL2, TEP1, CTH, ELMOD1, KLHDC7B, STAT2, PSTPIP2, ISCU, GREB1, ACTA2, BRF2, PHLDA3, MAP3K10, CDON, ZNF554, TRANK1, DDIT4, ANGPTL4, SLC6A9, TDO2, PARM1, CIMAP3, BSDC1, GADD45A, VSIG1, ARFGAP1, SLC35E3, SLC35A2, CABYR, MAP1LC3B, DYRK3, PLEKHM3, MAP3K13, INSIG2, CAVIN2, MYO7A, GOLGB1, DSC3, GOLGA3, DUSP8, SLC9A9, CASTOR2, PRRT1, SATL1, RAB1A, XDH, RRM2B, DEPDC7, GADD45G, ZBTB7C, TNFRSF10D, IRAG2, ANKRD33B, RALGAPB, SLAMF7, PIR, OPCML, KLHL24, KLHL3, EGFLAM, PAQR6, TRIM35, DYNLT2B, TCP11L2, LOXL1, PWWP2B, CHPF, CLDN16, IER5, KIAA0319, PYHIN1, SRA1, PCDHB2, RABL2A, RNF144B, ULBP1, MUC19, STPG1, ADPRM, APBB3, CDC42BPG, GPR155, YBX3, ABCA12, PCDHGC5, NDUFAF8, RTL5, CR1, F8, FAM13C, OSGIN1, TAB3, NINJ1, FETUB, GNAI1, PPP4R3A, RHBDF2, NABP1, EEIG1, SLC31A2, IL10RB, SELPLG, SLC12A7, SLC12A4, MAFK, CFAP70, BTBD10, DTX4, TSGA10, TAF3, GPR173, SLC35G2, CYP4F11, ANKK1, RAB3A, STOX2, ABCA13, KLF4, ZNF396, SULF2, TGFA, KLRC1, PHLDB3, INPP1, SHANK3, HDAC9, SLC30A1, CLDN1, TNFRSF14, TREM2, AGTR1, KLHL21, LY96, TRIM62, IFT20, GABARAPL1, ZSCAN31, KIZ, GRAMD4, KLLN, BLOC1S2, TSKU, PTP4A1, MORC4, STC2, ANG, ZNF219, ZBBX, ABCD1, ELL2, RABGGTA, IFIH1, RPS6KA6, DNAJB4, XKR3, ANO5, TVP23C, RARB, ABAT, SLC2A10, SLC30A4, NKAIN3, RNF19B, ADAMTS7, SERPINE1, DACH1, CSMD3, FBXW7, TRIM5, APOL2, HTR7, GCNT3, MINDY2, GLRX, LYNX1, SLC45A1, FAM227A, COL22A1, CALCOCO1, JUND, ULBP2, PLXNB3, ZNF419, PRKAB1, TIGAR, APOBEC3F, UNC13A, ZNF117, DDIT3, ZNF37A, LCE1E, EPN3, CCL3, MCEE, TMEM68, SESN1, PPARA, CCDC92, WIPI1, CRYAB, LACC1, TMEM217, SLC46A3, C9orf72, CASP1, LOX, PTGIR, EPHA2, JPH4, NAP1L2, NIPAL3, TOB1, ZNF79, FDXR, LGALS8, GRAMD2B, TMEM8B, HSPB8, DUSP14, SHC4, SCN2A, FAM114A1, HYOU1, STOM, FAT1, GLI4, NUCB2, KDELR3, NID2, STARD10, MXD4, TP53I3, DNHD1, TM4SF19, ZNF654, SLC29A4, TNFSF4, LRATD1, F2RL2, KCNK6, RETSAT, CGRRF1, TRIM3, ABHD3, SEMA6A, SAT1, RGS3, TLE4, PLEKHG1, CDC42BPA, ZDHHC19, LCE1F, KCTD11, YPEL2, COG6, TMEM45A, RAB39B, PANX2, MT1E, DEDD2, FBXO44, FITM2, DYNC1I1, BTG2, AKR1C3, MRNIP, CDKN1A, EPHB3, TRIM2, PRDM1, BBC3, IL6, ENKUR, DNAJC6, FLG, CDK5R2, TRIM22, SESN2, ZMAT3, SERTAD1, NXPE3, DCLK1, RPS27L, CDH10, CNTNAP3, DAPK1, PRKAB2, EFCAB7, MIMS2, SLC1A1, PIK3IP1, ZNF222, ICOSLG, BLCAP, GALNT5, GOLGA8B, TXNIP, NFKBIE, YPEL3, VSIR, EPHA4, PLEKHA8, ZBTB7B, MDM2, NOPCHAP1, ARRDC4, DNAJC16, DGKG, BBS4, HS6ST3, GGT1, SLC16A12, RNASET2, VWCE, ASCC3, SLC52A1, HSPA4L, LZTFL1, CCDC186, TNFRSF10B, ANXA4, BCDIN3D, ZNF30, CYP4F3, KDM4B, PRRG1, KAZALD1, MAGEH1, CASZ1, EPS8L2, TENT5A, CLCA2, TRIAP1, XPC, KIAA1217, ABHD4, TP53INP1, SEC16B, NLRP1, SYVN1, FLRT2, TBC1D2, ERO1B, JMY, CSTA, PGPEP1, HERPUD1, LATS2, WFIKKN1, CD46, SRCIN1, TXNRD1, GDNF, MAP3K8, RALGDS, KCNJ12, POLL, GDF15, TAFA2, C2orf66, MAGED1, GAMT, FOSB, CD274, LRATD2, BBS1, BEX2, RNF128, RIC1, SLC48A1, HECW2, RHOB, PLPP6, ARVCF, GPC1, STX6, PCDH12, UNKL, MON2, P4HA2, TNFRSF10A, SHROOM2, CEACAM1, PHPT1, ATG4A, PIK3C2B, NXN, NUAK2, CMBL, PPP1R15A, MOGS, MINAR1, PTPRR, COL4A4, FAS, MOSPD1, MAP1A, KCNQ3, CYP2S1, TSPYL2, SLC4A5, DUSP1, MED23, HHAT, CREBRF, RUSC2, PRR5, PIK3R3, SERTAD2, STAT4, KCNJ2, DUOX1, SLC7A11, REV3L, STAT3, CD24, THBS3, MTHFR, PLEKHH1, POU3F1, MLLT11, PMAIP1, SEC11C, CADM1, CYGB, UNC13B, CYRIA, MAP2K3, RNASE4, TMEM39A, YIPF2, PCDHB6, KDM4A, DORIP1, PLXNB2, SNX29, TBC1D8B, CPA4, PTPN13, ANKRA2, CPEB2, CTSK, FILIP1L, PTPRU, NOG, IL12A, GID4, TMEM106A, INKA2, ASPA, NADSYN1, FKBP14, SERINC5, MYO6, DNAI3, ORAI3, TLR3, SLC9A1, MYRIP, AMY2B, PEX12, SLC43A2, EDA2R, COQ10A, SLC67A1, PLPP5, KCNK1, AEN, CELF2, CYB5D2, ITPKC, SIGLEC14, PLCXD2, IKBIP, BAX, TMEM263, MT1F, CITED2, NUPR1, POLH, ATOSA, ATP8B1, SLC17A5, GJA3, PLEKHA6, TM7SF3, ITIH4, COL11A2, LRP1, ERV3-1, TP73, SEMA6D, INPP5D, COQ8A, CPEB4, SLC25A15, CCDC90B, PLD6, UBN2, HSPA5, PPP2R5B, RIOK3, PDE2A, GXYLT1, PANK1, ICA1, TMEM67, SUGCT, HMCN2, ZNF441, SLC37A1, CCN1, TMEM255A, GAL3ST4, YIF1A, ABHD6, CD55, KCTD13, MUC20, BAMBI, WHRN, PPM1D, MAST4, AKR1C1, MACO1, RBFOX3, STON2, TMEM132B, TM7SF2, CASP10, TTC13, SMPX, CYB5R1, ZFHX2, TRO, CACFD1, ANK1, KLF5, CXCR2, GCH1, DRAM1, AKAP3, RGL1, PTGES, SRGAP3, SCN4B, SEC31A, SLC13A3, DSCAM, FEZ1, IL1A, ERN1, CES2, YPEL5, CSF3, TMEM131, GPR37, KDM7A, IL1B, CLBA1, PGF, TSC22D3, EIF2AK3, POU3F2, PDGFA, C9orf43, EFNB1, FBN2, SLC25A45, FAM8A1, CLN8, LRRC37A3, FAM174A, MISO1, RGS20, H2AC6, SLC39A7, FUCA1, CADPS2, ENTPD7, GPR87, FOXO4, LAMA1, SCN3B, FBLN2, SPATA18, APAF1, DSEL, FAT4, PSMD3, CAPN3, SLC3A2, APOBEC3D, PLK2, RDH10, RAP2B, F5, NHLH2, ABCB6, PGBD2, SH3BP5L, SPTA1, FADS3, LPCAT1, PIM2, MXI1, PLEKHF1, SPATA7, COBLL1, REEP2, BBOF1, PAMR1, CEP126, ZNF491, TGFBR3, TRIM55, RASGRF1, TBX2, ZNF337, INSYN2A, TEX9, ZDHHC9, ELMO1, TSPAN10, ZNF596, PDCD4, TRAF4, THRB, TRIB3, RBM11, KRT82, CCDC148, PAK3, IQANK1, NTN4, SLC25A34, UBE2H, MIA2, DDB2, ASTN2, KANK3, SERPINI1, MZF1, ACVR1C, PLK3, IL6R, PAG1, IP6K2, DNAJC18, MBD5, TAP1, ZFPM1, ADGRL2, CFLAR, USO1, MST1, PLXNA3, GDPD1, PNRC1, HPX, MAMDC4, DGKA, H2BC5, PTCHD4, IRS2, TG, DUSP11, AKR1B10, SYNGR2, SLC35D1, MXD1, COL4A5, PDE4C, SESN3, THBD, PCDH10, ANKRD24, CYSRT1, GFPT1, SLC40A1, TMTC2, ADAMTS13, ZFYVE1, DIPK2A, RAB40C, CRYM, NTN1, SLC39A11, NTRK2, BORCS7, BBS9, SLC6A17, TCEA3, TRIM52, NECTIN4, IGDCC4, MKX, TRPM6, MAPRE3, USH2A, LRRK2, APOBEC3C, CDK18, PCLO, CYFIP2, MTHFD2, CEP170B, PARD6B, IL7, LURAP1L, ACER2, GCNT2, MYEOV, ZNF283, CEACAM19, C6orf132, CHAC1, COL18A1, MIB2, AMOT, PLXNB1, CAPS, CCNG1, NR4A3, FLYWCH1, LCA5, EGFL7, CRELD1, TCAF2, CSNK1G1, ADM2, NOTCH1, MORC1, TMEM63B, TRAK1, EPDR1, PGAP1, MAB21L3, BCL2L1, SEC61A1, TCP11L1, ALOXE3, PDGFRL, CA10, ATF4, VANGL2, ALG11, SPOCK2, THSD1, CCDC122, NATD1, GAA, ZFP36, AP1S3, SLC4A11, AHNAK2, CELF6, RRAD, TIMP4, CSF1, EI24, GHR, GCNT4, VPS37D, ABL2, NEB, ELAPOR1, ATF3, PLEK, SLC60A2, SUSD6, FAM219A, FBXO22, VMAC, MAPT, SACK1H, SLC41A2, SIK1, BET1L, SEMA3B, EHD3

Column: 41467_2022_35089_MOESM4_ESM.xlsx-F_K1-DMSOvsNutlinGSK-Unnamed_17
Caption: It has been previously demonstrated that small molecule inhibitors of MDM2 and PPM**1**  Supplementary Data 1
Genes (1037): CWF19L1, MSH2, PHF19, C5, CDC25A, CENPI, SANBR, TEAD4, TTF2, NTM, SLFN11, AGPAT5, CDC25C, UBE2S, UHRF1, ALK, ZNF680, TUBB, KLF11, CHAF1A, EEF1E1, CHAF1B, C8orf88, CCDC85B, IPO5, HADH, PHLDB2, RAD51D, CDC20, DEPDC4, RBBP4, CDK2, CFAP91, TFAP4, TMEM107, DDX11, RBBP7, PSIP1, RIBC2, FANCD2, CCDC18, DBP, FAM111A, TIPE1, MCM8, CTDSPL2, ZNF678, CCDC15, MSH6, SYNE3, HNRNPU, BUD13, TRAIP, GBX2, UBE2T, TEX30, CAMKK1, NFYB, DEK, ATIC, TACC1, E2F1, SPC24, RAD54L, CHML, DCK, ZNF273, RAET1E, COL17A1, RRM2, BARD1, KIF11, ERI1, GLI2, SNRNP40, DOCK2, CD93, NES, ASF1B, IL4I1, POLA1, KMT5A, GABBR2, IMPDH2, RCC1, NCAPH2, ALMS1, PBK, CYP1B1, GEN1, VASH2, CLDN11, NUP88, ACTL6A, ACAT2, GBP5, HELLS, PLCB3, WRAP53, GTSE1, NRGN, LPL, RAD51AP1, CDC45, PLEKHN1, SMC4, HAPLN3, HCLS1, AUNIP, CLEC11A, VCAM1, FANCB, OASL, ERCC6L, CEP57L1, RNF144A, KIF24, MCM5, SNX5, PPP1R13L, AK5, EPOP, CKAP2, CMPK2, EXO1, CEP152, ADRA2A, MTFP1, MCUB, YWHAH, SLC25A10, CCNA2, MXD3, WDR5, DLX1, FAM161A, CASP2, C9orf40, CDC6, LMNB1, S100A3, INAVA, CCNE1, RAN, KIF22, DNMT1, NCAPD3, PLEKHG2, NUP107, DBNDD2, RPA1, ADCY3, SPATA33, RAD18, NCALD, SAPCD2, TRPV2, TMEM97, HAUS8, NUP155, NUCKS1, CTNNAL1, HIVEP3, CTCF, CXCL1, NFATC2IP, C1QL1, DHRS11, ORC1, FIGN, TCOF1, PRR11, LMNB2, MBNL3, MTFR2, PRPS2, COL1A1, NAV1, SRRT, PRDM8, HMGB3, GINS4, CBR3, SHCBP1, CBX5, CASP8AP2, RRM1, RFC3, PHF13, IMMP1L, CDH24, SLBP, SNRPA1, CEP78, CDCA7L, CDCA4, TRA2B, SHISA3, PRR19, MCM6, GLI1, CCNE2, HNRNPAB, CNTRL, CYB5R2, MTERF3, POLR3G, DSN1, LMCD1, CHTF18, NDP, DNAJB5, EEPD1, BCOR, PALM2AKAP2, IDI1, LSM2, FANCE, NOX5, RRP7A, COQ2, SKA1, SACK1D, SMARCC2, IL24, TXNRD2, MALT1, TLE3, BRIX1, FRMD3, GRPR, RCCD1, UHRF2, TRHDE, RAD54B, PRIM2, TMPO, CAD, RNF157, ZNF430, FABP5, ZNF695, CCDC34, CSF1R, TOP2A, SH3KBP1, CMTM1, CGNL1, RMI2, FAAP24, NFKBID, ARL13B, ZNF726, MTF2, STK17B, SUPT16H, TMCO6, TFDP1, FIGNL1, GMPS, SKA3, FKBPL, PER3, MTHFD1, PDLIM7, SFI1, BEND3, TESMIN, CENPF, PASK, TNF, DEPDC1B, DBF4, EME1, TFAP2A, BUB1B, BRCA2, CARHSP1, TRIM47, PCNT, HEY1, PGCKA1, MDGA2, TSPAN15, GAS1, CCN4, C1QTNF2, CAMK4, KIF23, TNS3, TEDC1, AFG2A, XYLB, BMAL2, NUCLEOLIN, NOP56, CTDSPL, CLASP2, NUP35, HCN3, CDC7, HYLS1, CARD10, CCNB1, TUBGCP3, ATRIP, CENPC, PMEPA1, MCM10, STMN1, TEDC2, LYPD6, FCER1G, CEP85, CCDC85C, CCHCR1, KIF18A, FAM110A, ORC6, DCTPP1, PRR5L, BOP1, ARHGAP23, TRIM59, NUP205, HIF3A, LMO7, CPAP, NDC1, RBMX, KRTAP2-3, DDIAS, EXOSC9, CDT1, E2F2, ARHGAP45, SUV39H1, GAS2L3, TONSL, LIPG, FZD1, SET, HPRT1, ANKRD9, PIANP, NEIL3, PIM1, SORT1, RANBP1, FHAD1, UNG, CRACR2B, FANCG, SIGLEC15, PRIM1, CDCA3, UBA2, SLITRK6, SYNJ2, N4BP3, ARL6IP1, CNTLN, RNASEH2B, DTYMK, IFRD2, CENPE, PLSCR1, MYBL2, SNRPD1, PLA2G7, ZNF85, OXCT1, ADGRL4, TENT5B, ZNF473, ZNF681, SPAG5, TIFA, TMEM200B, SMC3, SOX11, EEF2KMT, LRRC8C, LSAMP, PNN, CCNF, SOX2, CCDC150, ODAD2, NDOR1, MAML2, UCHL5, G2E3, PSMG1, FKBP5, CCDC138, HAUS2, CDK4, MMS22L, THOC3, MAMLD1, CHRNA9, PIMREG, ZNF486, DDAH2, ARHGAP30, HROB, LCORL, FANCM, PXMP2, THAP10, PM20D2, SNRPA, NANOS1, ASPM, JADE1, STIL, EPB41L2, HJURP, SOCS1, SUN2, SMC2, DHFR, ADISSP, HACD1, PLAT, MND1, USP37, POLR3K, DGCR8, DCAF15, RBBP8, NUP62, IL7R, SHMT1, PPFIA2, KNTC1, CEP72, PLK1, ADAMTSL3, MBOAT1, TRAF5, ARID5A, CKLF, IPO9, PRKDC, CDKN2C, GRB14, TCF19, SMYD4, SLC25A40, NUP93, FBXO43, IRX3, TUBA1C, SKIL, NUDT21, DUT, RHNO1, ZNF530, HHEX, DCLRE1B, MARCKSL1, SIVA1, RAB27A, GREM1, EXOSC8, CENPQ, BAG2, RUNX3, INSC, RECQL4, SRRM1, E2F8, CGAS, CCSAP, CENPM, SLF1, SYNCRIP, TIPIN, FRMD5, LIN54, MYO19, KNL1, TOE1, OLFML2A, CDC42EP1, HMMR, SF3A2, RHBDL3, TK1, IGFLR1, NASP, DRD2, THOC6, HAUS4, ADORA1, ACD, FANCA, MCM2, FAM76B, EZH2, PCSK9, BIRC5, ZNF107, CDCA2, SPC25, ZNF649, ZGRF1, WDR76, CEP131, AMIGO2, PIF1, EXOSC2, SYNE2, SRSF2, KIF20B, CKAP5, POLE2, PFAS, DPYD, XRCC1, LGI2, CHEK2, FANCL, NUP37, ANP32B, MIS18BP1, OAS3, NGEF, H1-0, SMAD6, ZNF718, GGCT, MXRA5, TIMELESS, SRSF7, DAB1, ZNF714, TRPA1, GPR137C, GRK6, CGB8, CBX3, OIP5, LIN9, TTLL12, PDS5B, HAS2, TACC3, TMEM106C, CEP57, PDSS1, MPP4, LRRN4, ZBED2, DONSON, RFC5, POLA2, C2CD4C, KIF18B, KDR, SRSF10, CCDC14, CDCA7, HYI, CSE1L, H1-10, NR2C2AP, BRCA1, PIK3CG, DNAJC22, NEMP2, SGO1, TICRR, MYBL1, ELOVL2, PLCXD3, C21orf58, GPR141, FYB1, PRPF4, ZNF367, USP51, RGCC, CHST1, DENND2A, PRTFDC1, BLM, NXPH4, NPAT, CCDC77, SH2B3, TOPBP1, C4orf46, PEG10, PCLAF, UBR7, TMEM201, TMEFF1, H2AX, SEPHS1, PPIH, ZNF551, CENPL, XRCC2, TNS2, AURKB, HAUS3, FOXM1, GPR4, CLN6, MCM7, HAUS1, TROAP, AGR2, DMBX1, CIP2A, CALML4, MTCL3, CBX1, CKS1B, ZNF738, SMC1A, ARHGEF39, FPR1, SDC3, TMEM100, ECT2, TNS1, CHEK1, VRK1, SESTD1, SP4, PRC1, MAP3K5, KCNIP3, SHISAL1, DPF1, SPDL1, MELK, CENPN, WBP11, TMEM237, MMD, RFC2, CDKN3, GINS3, DIAPH1, ZWINT, KIF20A, POLE3, TIAM1, PCOLCE, SIPA1, NEK2, WEE1, RNASEH2A, SUV39H2, RIF1, NOLC1, CENPU, IGF2BP3, SCLT1, CEP128, FAXC, RAD21, SAAL1, PTTG1, INSIG1, UBE2C, MAP3K6, ADGRB2, XRCC3, FAM81A, USP1, LYPD1, DNA2, PLEKHG4B, RFC4, POLQ, RAD1, MID1, DSCC1, LRRCC1, ACYP1, GNB3, FMNL3, MAP2K6, HIP1, ANXA3, SKP2, PITPNM3, HSPA2, NUP85, KIFC1, C5orf34, CNP, TPX2, LGR5, HS3ST3A1, MBD4, OBI1, ZNF431, CKS2, ADGRG1, KHK, HNRNPDL, POLR1E, H2AZ1, AURKA, CYB5B, SLC8A1, KIF2C, MDC1, ADSS2, NSD2, NDC80, ZNF100, TTK, DKC1, NUP188, ALG10, MVK, CAMK2N2, SERTAD4, RACGAP1, EPHA7, CENPH, CENPO, FAM131B, ING5, HMGB2, FOXP1, CCNB2, MCM3, NREP, CENPK, KHSRP, TTPA, GPSM3, NXT1, MRAP2, ING2, OGG1, TMEM39B, PCDH18, DEPDC1, GALNT14, RUMY2, ARL6IP6, HNRNPD, ZWILCH, CKAP2L, HAUS6, SERBP1, PGBD5, ANLN, MRE11, SKA2, CDCA8, ZNF850, SAE1, URB2, MIS18A, KIF4A, KIAA1549L, PXYLP1, GAS6, SHROOM1, ARHGAP19, TRAF2, HIRIP3, HNRNPF, AKAP5, LBR, STX1B, KCTD12, CDCA5, STRA6, GPRC5B, POLD3, RASL10B, SSRP1, SSX2IP, BRIP1, TUBA1B, PAQR4, AXIN2, ARHGEF26, DPYSL3, TOMM40, PSRC1, TIPE3, MCMBP, FANCI, CDH6, WDR62, PTBP1, RBL1, EPHB2, CDC25B, TMX4, ESPL1, DBF4B, HDGF, CBX2, SFR1, MAD2L1, RFWD3, DDX39A, ELAVL2, THOP1, RUNX2, PSMC3IP, POC1A, NEMP1, DIAPH3, ZNF215, RNF138, RTKN2, C1orf174, NET1, HAT1, ERFE, NTSR1, GUCY1B1, CENPA, NUP50, CHAC2, GPRIN3, CDKN2D, HNRNPA0, AKNA, FGF1, RUSC1, DMC1, DTL, PLK4, TUBD1, POLE, KNSTRN, ARHGAP33, GPR68, HNRNPR, PPAT, NCAPH, IQCC, PLXNA4, PARPBP, MEX3D, AGXT2, LRR1, GBP1, MAZ, MNS1, IGFBP5, SLCO4A1, TRIP13, KIF21B, FAM111B, SMCHD1, GLI3, APOBEC3B, SASS6, EFHD2, MKI67, PRELID2, BICC1, SLC43A3, FBXO5, HMGB1, FGF18, SPIN4, USP13, HASPIN, KIF15, UCK2, APOLD1, SOX9, BAIAP2L2, NIF3L1, SLC19A1, ZMYND19, GINS1, GPD2, DAAM2, TCF7, MCM4, CDK1, ZNF519, GEMIN4, TCF4, COL14A1, KIF14, GAS2L1, TUBB4B, BHLHE41, LSM11, LHX1, KPNA2, NUSAP1, SLC2A4RG, PARP1, CLSPN, PAFAH1B3, NRM, GPRIN1, KPNB1, PKMYT1, RHOBTB2, ARHGAP11A, CPM, SLAMF8, NUP43, ANP32E, EVA1C, DNAJC9, INCENP, GJB2, BCL2, ANKLE1, TRERF1, CHN1, UBTF, ZNF799, WDR90, MIS12, RPA2, HNRNPUL1, CENPP, FIRRM, NETO2, PAICS, ZNF331, C18orf54, BUB1, TOP3A, NCAPG, SLC35F1, ATAD2, MLPH, ZNF57, HAUS7, MYRF, ATAD5, DIRAS3, ATP23, UACA, TDP1, NCAPG2, ADAM19, FEN1, MYC, PADI3, MUTYH, MTBP, C3orf80, KANK2, FANCC, IQGAP3, NEDD1, CYP26B1, CIT, ZNF92, MASTL, VDR, CENPB, MRTO4, HMGCS1, NCKAP5, CABLES2, ARHGAP11B, BCL2L12, IVNS1ABP, RFX2, CAMK2N1, CD14, CEP55, NCAPD2, GART, FN3KRP, ZBTB2, ZNF675, BORA, WDHD1, ZNF43, SLC29A1, PAQR8, LRRC20, LRRN3, PGP, SAMD1, PHLPP1, GABRQ, POLD1, ESCO2, PARP2, SALL1, TWIST1, PDE7B, SGO2, CCBE1, PLCE1, EMP2, RMI1, RAD51, CNRIP1, LTBP4, SFXN2, ZFPM2, ETV1, MTMR11, DARS2, RHOJ, CCDC88A, TMEM233, LRRC45, TGFB1I1, TYMS, LCTL, POLR1G, PKN3, BAZ1B, DLGAP5, STEAP1, GINS2, GSTCD, HAUS5, THBS1, CXCL6, GPSM2, ZNF138, C1orf21, SOX4, NUF2, GMNN

Column: 41467_2022_35089_MOESM4_ESM.xlsx-G_TPC1-NutlinVsNutlinGSK-Unnamed_9
Caption: It has been previously demonstrated that small molecule inhibitors of MDM2 and PPM**1**  Supplementary Data 1
Genes (606): C9orf72, MARCO, ATF4, TMEM154, TRIB3, STON2, CKS1B, NKX3-2, GUF1, TRAF1, CCNB1IP1, ERN1, ADPRM, WNK4, HSPA9, DUSP16, GABRD, TUFT1, SLC39A14, JDP2, MIF4GD, TMEM116, SH3BGR, ADM2, PABPC1L, PDCD1LG2, CXCL3, GLIPR2, SH3TC1, ATF3, PSAT1, EXPH5, FRS3, COXFA4L2, CLGN, IL6, SMIM14, NOPCHAP1, TRAPPC6A, SLC22A15, TCEANC, GNAZ, RBBP8, FAM13C, UNC5B, METRNL, RWDD2B, EMX1, ZNF862, DRAXIN, ZC3H8, C2orf66, NKX2-5, ADSS1, ZNF419, SDHAF4, ZNF30, LAMC3, PRDM1, YARS1, SLC67A1, STX16, SDK2, LCE1F, CSTA, CEBPB, GCC1, MED10, RNF41, ZNF423, TSPAN12, NLRP1, SLC1A4, DISP1, SCAND3, ABCA3, SLC35G2, DPYSL4, ZNF747, C17orf107, H1-10, ZBTB21, CYP4F3, ALDH1L2, HAX1, ZNF473, CLDN15, PLTP, EIF1B, TSGA10, ULBP1, MARCHF3, SLC7A11, PLK3, TAB3, RAB11FIP2, RBFOX3, DHRS2, NCOA7, CADM1, BGN, CYP4F2, AKTIP, XPOT, KREMEN2, RPGR, TP53I11, TXNDC12, ELAPOR1, KAZALD1, APOBEC3D, GNG7, ZNF195, KLLN, CYP4F11, HEY1, ARHGAP4, SERPINI1, WNT9A, CD55, COLGALT2, UPP1, YRDC, GTF2H2C_2, ARHGEF37, SH3YL1, TMEM52, SLC31A1, SLC37A2, MPP7, RAP1GAP2, MAP1A, CYGB, KIF21B, SPATA25, SPRY1, DNAI4, MYO1D, PFN4, RAB38, DUSP5, PLD6, KDM7A, MT1E, KLHL15, ZNF425, FUCA1, GSTZ1, DUSP1, FYRD1, SHMT2, ZNF674, ANKRD24, MDP1, ST3GAL3, HHATL, CCDC13, C1orf53, PCNX2, SGTB, PNPLA2, SLC3A2, HSPA6, TMEM128, NR4A3, MXD1, RAB39B, SLC9A1, LGR6, CD274, MID1IP1, EIF4EBP1, GGACT, METTL25B, PCK2, CDK15, GPR35, CCDC59, MSX1, CEP120, TLR3, KCNQ5, CDC42EP1, GSAP, LRRC37A3, STC2, RGMB, NLRP3, INPP5J, CCDC60, CNGA1, SUSD6, SPNS2, WDFY4, ZNF596, ABCA13, RRM2B, TGDS, RTTN, KIF20A, ANO2, PLIN4, MOCOS, CDNF, OSCAR, ELMOD3, IFRD1, PYCR2, PPP1R14C, OR2L13, GRPEL2, KLF4, ICA1, EPRS1, SCN4B, FLRT2, CAMTA2, BCL2L11, VASN, IL1A, S1PR3, LONP1, EGR2, PDE4D, XDH, GPT2, IL1RAP, NKX3-1, PAQR6, DNAJB9, MTURN, LARP6, BSN, MIA2, PITPNC1, CDC42EP3, ROBO3, BEX2, ZNF773, CCPG1, ASNS, NEGR1, TG, CDKN1A, FAM120AOS, KLHL30, CXCL8, PCYOX1L, CMKLR2, ALOX5, RAP2B, ZC3H6, ZBTB5, NKD2, EIF2S2, APBB3, FADS3, ERI2, GADD45A, PPP1R15A, ALPK1, PLXNA2, GYPC, VGF, GCH1, CNNM3, PTP4A1, PCBD2, PCSK5, GOLGA8N, HSPA13, LRRC8B, SLC6A9, SNX24, CHAC1, FAM241A, CRYAB, ECM2, TMEM267, ESPN, ICOSLG, PPM1L, HES6, CFAP251, DXO, PANK1, LYRM9, BLTP3A, NFKB2, ARSG, SLC25A33, TNFRSF9, ORAI1, CXCR2, FRMD8, U2AF1L4, LAMP3, DDX21, SLC16A14, ITPRIP, TCEA1, ZNF23, RRAD, POPDC1, SH2D2A, SEPHS2, BTG1, FAM228B, ASS1, NGFR, SERPINE1, SLC60A1, KLHDC7B, WARS1, HS6ST1, TNRC6C, SGK1, PRKCZ, KCNG1, CCDC171, ADAMTS13, NUPR1, CHIC2, MBD6, PTPN22, APOLD1, HNRNPA1L2, GALNT18, ANOS1, CEBPG, MKNK2, ABCG4, RINL, ALDH1L1, SRA1, EAF1, MT1X, NT5C3A, MYCBPAP, MDM4, TAF5, BLNK, KCNJ12, SAT1, NOTCH1, GFPT1, SLC1A5, FUT1, XBP1, UNC13A, FBXO48, HMGB2, NPIPA1, CLTCL1, MYO15B, IGSF9B, CNNM4, MAP2, MTNAP1, SLFN5, ANK2, MINDY3, STYXL1, TRAF4, WNT4, TMEM209, PTPDC1, PRODH, EIF1, LCE1E, ADGRA2, AP1AR, TM7SF2, AKAP19, MERTK, PSTK, MT1F, SDSL, CFAP263, ASB1, KCTD13, C2CD2L, GPCPD1, HECW2, PAPPA2, SLC25A15, TMEM182, NBPF1, TTLL1, MTHFD2, REEP4, CCN1, FAAH, ARFGEF3, ZNF25, PTX3, FLRT1, NFE2L1, TES, SLC25A25, CA10, MAEL, CBS, APOL6, MORN4, PCLO, TUBE1, CGRRF1, MT2A, GCAT, PODXL, FAM216A, CEACAM1, PHGDH, KLHDC1, FYN, E2F7, RND3, PRSS16, MUC2, CCDC122, CIRBP, HPX, PDE3A, ULBP2, PDE4C, PODNL1, SLC16A1, TSC22D3, DDR2, INSC, AREG, PAM16, SACK1D, IL12A, SCML2, LHX5, TLCD5, GK, KLHL3, GOLGA8R, C5AR1, AARS1, LCE1C, ITPKA, PCDH12, C21orf91, RHBDD1, ZNF442, DDIT4, PTP4A3, WSCD1, ANKRD11, CFAP74, SH3BGRL2, CATSPERD, PGF, APLF, ICAM5, ITPKC, OSBPL6, AKR1B10, LURAP1L, POU3F1, CLEC2D, ANKRA2, ZNF26, TTC39B, CDON, PIGL, GHR, TXNRD1, TTC13, PORCN, TMEM253, EXOSC8, RNF128, LMO4, ADRB2, CYP4V2, PRDM12, TRIM25, NAIF1, ERFE, GTPBP2, MYOM2, DNAJC1, HDAC9, TAF12, MGAT4A, TATDN3, TBC1D31, LRRC4C, GOT1, TSEN15, EPHA2, GDF15, FCGBP, IL20RB, EML2, GRIN2C, LIPE, CES2, LYRM1, IL7, H1-0, HBEGF, TAF1D, GPR3, NATD1, RNF32, PACSIN2, ZFP69B, SAA1, ERO1B, WDR31, MAFF, OPCML, TMEM79, RELL1, ZNF202, IARS1, ADAP2, FAT3, SESN2, DCXR, PACC1, ITGB2, TREM2, DGAT2, SRXN1, SH3RF3, CTH, RNF150, DUSP8, PCDH10, RXYLT1, LACC1, PYCR1, SLAMF7, PMAIP1, ODC1, NCR3LG1, SLC47A1, CCN2, ATP6V1E2, RNF19B, GDNF, ARG2, MYL5, ANKFN1, TMEM40, IL11, KLF2, COL15A1, ARHGEF2, GAD1, RETREG1, SLAIN1, INSYN2A, ADHFE1, SBK1, RPS6KA2, KCNB1, PTPRE, EREG, CELSR3, TPPP, BTG2, FAM43A, TSSK6, TAF3, F8, ZNF239, TMEM231, EFNB1, SLC24A1, PLEKHG1, DDIT3, R3HDM2, NEURL2, NR4A1, KCNH1, ABCC3, UBE2S, IDNK, DDX59, RSL24D1, MAP1LC3B, PYHIN1, SRCIN1, RELB, PLA2G4C, HMCN2, PRCP, HSPA5, SEMA3B, JAG1, MEIS3, SH3RF1, VCF1, GID4, TMEM268, GRB10, RUBCNL, PIK3R6

Column: 41467_2022_35089_MOESM4_ESM.xlsx-G_TPC1-NutlinVsNutlinGSK-Unnamed_17
Caption: It has been previously demonstrated that small molecule inhibitors of MDM2 and PPM**1**  Supplementary Data 1
Genes (618): CFAP46, MIDEAS, SIRPB1, SOD2, SLC39A10, MAP3K11, CKAP2L, EVA1A, SPC24, TRERF1, HGD, INCENP, CCBE1, TMEM223, VCL, ECI2, FIGN, CARMIL1, FOXO1, KIF18B, TSPAN13, S1PR1, RDH10, ASF1B, DUSP6, CAMK2N1, ZWINT, GPRIN3, SORBS2, TAPBP, ID4, RRAS2, MIS18BP1, ENO2, TNFAIP2, EHD2, STX3, OAS3, ADAMTS9, SMPD1, TET1, HSF2BP, BAHCC1, PAPLN, NRM, FHDC1, TMTC4, SLCO4A1, NPC1, PALM2AKAP2, ZNF608, CDC25B, CABIN1, ENTPD7, HABP2, TNFRSF19, CDCA3, CENPF, THEMIS2, ARL4C, CDH6, RILP, PPP1R1A, PAX5, NID2, ARMCX1, PKM, PARP9, ADORA1, ID1, CNIH3, CLMP, TFPI, MID1, TUBB3, ADAMTS15, TSPAN15, JUN, TUBB, MTUS1, SAPCD2, CHRDL1, BLACAT1, ARMH4, LUM, MAML2, ZBTB47, GPI, SPOCK1, GSN, ST6GALNAC6, C1QL1, TM4SF18, RIN2, HERC3, NRP1, NFKBIZ, SIGLEC15, C1QTNF6, SLC38A6, SCUBE3, TTC21A, ODAPH, MXD4, TAGLN2, TMSB4X, TMEM14A, SOX9, SLC4A4, COL6A3, DCDC2, ANLN, HLF, SPARC, SLC20A1, CDC25C, KIF4A, HMGA2, HFE, AHNAK, LPIN1, RAPGEF3, AKAP12, CD276, RBM12, PRICKLE2, NPAS2, VWA5A, EPB41L1, PNPLA3, BHLHE40, CPNE2, NKAIN1, ADAMTS1, BIRC5, HMOX2, CCDC88B, WNT7B, FASN, HS3ST3A1, RGS4, GBP1, CHEK1, FAM171A1, SNN, P3H3, CKS2, CRELD2, ADAM19, DHCR24, SBK3, PRPS1, EYA1, SCD, BASP1, IRF9, BCAR1, RAB9B, IL1R1, TNIK, PDPN, CNIH2, KLF10, GJC1, GLMP, MYO1E, SHC3, WNT10B, FPR1, KIFC1, ASIC1, OTUB2, ITPR3, PKHD1, NOX5, PDGFRB, TNFSF14, CGB8, LGR4, PLCG1, ST3GAL5, CD34, WDFY1, LPCAT1, SOX4, HSD17B14, TRIB2, PRP4K, DLGAP5, SEMA6B, RNF145, HOOK1, FBXO32, PIK3IP1, SCARA3, RP2, LCTL, TMEM233, CAVIN3, CDKN2C, WDR62, HNRNPH2, DNAAF19, GFPT2, ROGDI, ZSCAN31, DAB2, TPM4, NDRG4, RAB20, LEPROT, HLX, C11orf86, ASB9, SRSF2, PPFIA4, MAP3K5, KCNN4, RRM2, IDH2, MACROD2, ATP2B4, AKAP5, MTCL1, CRABP2, SYT16, GLA, KIF22, SMAD9, KMO, HNF1B, GPRC5A, FOXM1, CCDC9B, ERCC6L, PHEX, MEGF9, CHD3, TRIM55, BCO1, SCO2, CC2D2A, SUOX, THPO, ACTBL2, KLHL13, GAS2L3, CCND1, SOWAHD, PPIF, ADAM8, TENT5B, DUSP10, SPTLC2, FGFBP1, B4GALT5, MTMR11, PADI1, ZNF618, ANXA6, BTN3A2, CHML, KCNJ16, ADAMTSL1, NUF2, MAP3K6, PC, IKBKE, AKR1C3, SNRNP35, FZD1, ARHGAP22, TTK, PKMYT1, PHLPP1, SERTM2, SLFN12, TCF7, BNC2, ARHGAP33, MAGED1, P2RY6, CPA4, SFXN3, PSG3, FAM43B, SHISAL1, GTF2I, NHS, PIK3R3, B3GNT4, PLA2R1, FAM81A, SHB, CLEC11A, PROM2, VWA7, ELFN2, NHSL3, DEPTOR, NEK6, CALHM5, AP1M2, TUBA1B, MYD88, TRIM6, C1orf116, SH3D19, PRSS23, MPP2, MLPH, RALGPS2, CDC20, SMAD3, VAMP1, MET, GJA1, NDRG2, CENPI, MMP16, SHE, B4GALNT1, PGP, MUC1, LDHA, ASPM, SNAI1, QPRT, RAB26, SMAD6, CA12, SFR1, TDRD7, VEGFB, IFIT1, ADAMTS3, CAPN2, PLEKHA7, TMT1A, TMEM102, TEAD2, MLKL, PDP1, PADI3, PLAU, GLS, GTSE1, RAB3D, GEM, ANKRD10, ZNF703, LRRC45, CRYZ, FIRRM, ORC1, ZNF114, GPR162, PIANP, ZNF526, PREX1, MKI67, MATN3, DOCK10, MGAT3, NREP, CDC42BPG, AURKA, COL8A1, SEC16B, SYTL2, PCDHGC3, CEMIP2, TMCC3, TTLL6, LSS, FAT2, ZHX2, HCFC1, SPEG, CRB3, BHLHE41, LAYN, SCN1B, ARL14, ARSI, CTNND1, SNRNP70, SYNPO, MDC1, STMN1, STC1, HMGB1, AGPAT4, RBM47, SEMA4G, OLFML2B, RASSF7, KIF14, TNS4, TCTN2, EPHA5, CD24, RNF122, INHBA, IRS1, ITGB3, TUBA4A, MNT, IGFBP3, PLEKHG3, CAMKK1, PLEKHN1, IFI44, PHF23, SRGAP2, MARCKSL1, LRRN4, PLPP2, KLHL4, KRT80, PKD1L2, ANXA2, MYADM, ADAMTS5, RESF1, PDIA4, TIMP2, SHMT1, TGM2, UBE2C, IGFBP4, FHOD3, STRA6, TUBA1A, HES1, CARD10, MYL9, DCBLD2, EFEMP2, DHRS3, DPYSL3, CCDC28B, PPP1R3B, ZBTB7C, SYNGR1, BIRC3, TRIM46, CITED4, DNM1, YWHAQ, HNRNPDL, HMGN3, TREX1, CHPF2, VAT1, STARD8, ADAM11, SHCBP1, STEAP3, ZMYM3, RASSF2, KLF6, STXBP4, KIF11, NAV1, INSIG1, KANK2, CYP27C1, MAP2K6, MARCKS, KIF24, CEP250, KIAA1549L, BDH2, KIF12, SSBP4, ATP2B2, PTPRJ, CGNL1, PRR19, KCNK3, DEPP1, SGCE, LRFN4, GIPC1, TNS3, NLRC5, BIN1, ARHGEF40, NAGPA, FGB, ARHGAP24, NTNG1, PLEKHG4B, VANGL2, HAPLN3, SP110, LASP1, MMD, SLC6A6, CIT, SIX2, ADAMTS12, HAVCR1, LDLR, NEXN, PLK1, SMO, PRUNE2, SACK1A, TRPM2, NRROS, RAD21L1, LZTS1, TNFRSF11B, LFNG, KIF23, ATP10D, HSD3B7, SLC25A13, ATP6V0A1, PKN3, IGSF3, CXADR, SPTBN1, CDC50A, CLDN16, MYH15, FNDC4, CAVIN1, PLPP4, ENPP1, KCNIP3, BMPER, PLIN3, PGAM1, KRT15, CBR3, PRR5L, TENM4, RFX5, ETV1, FIBCD1, CCDC80, TOP2A, SRPX2, TMEM37, CCNB1, ALDH1A3, USP54, KIAA0930, CARD6, SLC7A2, PTGIS, EMP3, SEPTIN6, CALB2, CMTM3, SCEL, SPP1, CDH17, SERTAD3, BUB1, EMP1, HMMR, ZBED2, PLEKHO1, FAM20C, HAS3, HHIPL2, EHD3, RUNX2, ESPL1, AK5, OLFML2A, ADAM10, SIGIRR, ZNF775, TGFBR2, SERPINB7, ELF3, TSLIG3A, TEF, RASA3, CIART, CYP1B1, BRINP1, FRMPD3, MVK, GBP2, FAM174B, GPRC5B, FZD2, ADGRG1, PLEKHG2, GINS1, BEND4, TMEM51, TMEM158, LMCD1, HRCT1, PTGES, KLHL14, CHRD, RASAL1, CRISPLD1, GALNT14, SEMA4B, ORAI2, ECT2, PAK3, PRC1, TOR4A, LMNB1, PBX3, ELK3, PER3, DRC11

Column: 41467_2022_35089_MOESM4_ESM.xlsx-H_K1-NutlinVsNutlinGSK-Unnamed_9
Caption: It has been previously demonstrated that small molecule inhibitors of MDM2 and PPM**1**  Supplementary Data 1
Genes (39): PMAIP1, ICOSLG, SCN3B, UNC5B, TP73, MDM2, MTHFD2, RAB39B, DSC3, GDF15, ACER2, ADM2, CEACAM1, CHAC1, PCDH10, SESN2, ATF3, SLC1A1, GABARAPL1, NCOA7, SLC3A2, ATF4, ABHD3, CTH, KLF4, LURAP1L, CYP4F11, APOL6, LMO4, MXD1, SLC1A4, JMY, CCL3, JDP2, ULBP1, CEBPG, DDIT4, DDIT3, TRIB3

Column: 41467_2022_35089_MOESM4_ESM.xlsx-H_K1-NutlinVsNutlinGSK-Unnamed_17
Caption: It has been previously demonstrated that small molecule inhibitors of MDM2 and PPM**1**  Supplementary Data 1
Genes (84): CCNA2, SACK1D, HMMR, PSRC1, MPP4, PIF1, HMGCS1, NEK2, TTK, TNS1, TUBA1A, KIF11, KNL1, SGO2, PRC1, RACGAP1, FRMD5, CEP55, ESPL1, LRRN4, IL24, PIMREG, LTBP4, CCNF, KIF20A, LMNB1, HJURP, CDH6, KIF23, ANLN, CDC20, TIPE1, UBE2C, NCAPH, MKI67, SIGLEC15, KIF4A, CDCA3, PLK1, CDK1, CENPA, DEPDC1B, PER3, TACC3, IQGAP3, CCNB1, CDCA2, STX1B, CCNB2, PRDM8, AURKA, DLGAP5, UHRF1, SHCBP1, CENPE, NUF2, CKAP2L, HSD3B7, KIF2C, KIF18B, BUB1, KIFC1, ANXA3, CDCA8, MXRA5, HAS2, TROAP, PRR11, BUB1B, NUSAP1, CCBE1, BIRC5, NCAPG, INCENP, SPAG5, SAPCD2, CCN4, NDC80, KIF22, GTSE1, AURKB, NEIL3, COL17A1, AGR2

Column: 41467_2022_35089_MOESM5_ESM.xlsx-TPC1-Unnamed_1
Caption: It has been previously demonstrated that small molecule inhibitors of MDM**2**  Supplementary Data 2
Genes (276): EGF, FOXO3, LIPG, PIM1, AGT, KITLG, MDM4, EP300, ZBTB33, TNF, TGFB1, RIPK1, CHEK2, OSMR, SP1, CYBA, CD24, SMARCA4, PCK1, IL3, NPC1, PTHLH, PTH, MAP3K1, TP53INP1, EIF2AK3, PRKCD, PLA2R1, TOPBP1, SMAD3, CSF3, CXCL12, ADORA2A, MED15, NELFB, RELA, ANGPT2, STAT1, WT1, IKBKB, TNFRSF1B, IL32, GCG, CD44, BRCA1, CTNNB1, ANXA2, ATG7, ERBB3, CR1L, IRF5, MNT, KLF2, PRKCA, RARA, CCND1, RHOA, ACTL6A, TGFB2, ATR, DUSP1, MAPK10, NET1, TNFSF11, RAF1, TIMP3, KLF4, EGR1, TAL1, TP53BP2, VCAN, IL17A, MAP2K4, TNFSF10, SIN3A, BDNF, EIF2AK2, IFNL1, PLCE1, TICAM1, BRAF, WNT3A, PAF1, ZBTB17, MAP3K8, IFNA2, FAS, SPARC, BTK, PLK1, TGFBR2, IGF2, SOCS6, CD99, ERVW-1, ACE2, PIK3R1, TGFBR1, S100A9, CD40LG, ANLN, SLC25A4, FGF2, ATF6, SGPL1, ATF3, TWIST1, IL12A, ATF4, IL7, JUN, BAG6, EPAS1, HRAS, AURKB, BLOC1S5, IL12B, BRD2, TP63, ITGA6, ATF2, ESR2, TNFRSF1A, GFI1, MITF, TCF7L2, TLR4, BCL2L12, IRF8, NGF, PLAGL1, SATB1, UBR5, IL2, CAT, CD40, INS, CREBBP, F2, HNF4A, AMH, STAT4, IGF1, IRF1, CIP2A, SYVN1, NUPR1, MECOM, IL4, TREM1, NEUROG1, ZBED6, GLI1, NTRK1, ESR1, MAPK11, TGFB3, MKNK1, IFNG, MMP9, FOS, EGFR, NEDD9, C3, TSC2, PRKCE, UGCG, SMAD7, PHF1, TYROBP, DCAF1, MAPK14, NFKBIB, KLF5, MAP2K1, PLG, IRAK4, PGR, EFNA1, SMAD4, MAPK7, PPARG, ATM, ARHGDIG, MAPK8, PURA, ATG16L1, JUND, TGFA, PTPN11, FOXO1, CERS2, ARG1, MAX, TCF3, CDKN2A, ETV4, TP73, RHOC, CCN1, TFEB, CREB1, CSNK2A1, XBP1, TGM2, HIC1, BRD7, SPP1, EPO, C5, RASSF6, NUMB, SMYD3, DDIT3, LEP, PRDM1, CREM, ABL1, NFATC2, CDH11, SPDEF, UBE3A, HTT, PRKAA2, OSM, SHC1, RACK1, USF1, CHUK, PRKAA1, MTOR, HIF1A, NFKBIA, AMER1, KLF6, CXCL8, RASSF1, NRG1, CLU, RNASEH2B, IKBKG, SP3, CBX5, BID, PTEN, STAT3, SIRT1, IL1A, F2RL1, ACOX1, JUNB, BCL6, MET, MAP3K14, PTPRJ, ECSIT, GLIS2, SYK, IL1B, DAXX, FOXO4, SLC29A1, CSF2, AREG, F7, RPL22, CYP1A1, EIF2AK4, TXN, ERBB2, TP53, MAPKAPK2, REV1, RLIM, BAG1, PRKCB
